Paper: PMC1069632
Gene lists read by software from the paper's tables and supplementary files (Rummagene). Names were converted to human gene symbols, whatever the organism studied; row order is not kept.

Column: gki320.nxml--Gene_name
Caption: were retrieved from GenBank/EMBL/EPD. The details of these experimentally verified promoters are available in **Table 2**  List of experimentally verified promoters on human chromosome 22COMTBCRMMP11GGT1EWSR1LIFOSMTCN2LIMK2TIMP3HMOX1MBPVALBIL2RBH1F0PLA2G6PDGFBADSLSREBF2ACR
Genes (20): ACR ADSL BCR COMT EWSR1 GGT1 H1-0 HMOX1 IL2RB LIF LIMK2 MB MMP11 OSM PDGFB PLA2G6 PVALB SREBF2 TCN2 TIMP3
